Paper: PMC4212256
Source: Rummagene, which extracts columns of genes from supplementary tables. Genes are given as human symbols even where the study used another organism, and not in the table's order.

Column: mmc5.xlsx-FLI1_log2_results-MIR622
Caption: Supplementary Table VFLI1 log2f
Genes (1180): ITGA5, ZCCHC9, ZNF114, DTNA, ZNF487, PRKAB1, ZNF467, DSEL, ETHE1, CLCN5, SOX13, SLC35E4, PRRG1, GEMIN8, TP53INP1, PNPLA3, SPHK1, ISG15, MAPK13, IFIT2, GJB3, TRNP1, RNF25, HOXC4, EDN2, RHPN1, NATD1, PKIA, TASP1, MMP15, CDS1, HELQ, GMFB, TTF1, ZNF578, EVI2A, ANTXR1, RHOB, UCN2, SNAI2, TULP4, RELB, HLA-DMA, SRGAP2B, RELL1, HIVEP1, KDM6B, FAM120B, LCA5, ERO1B, FAM117A, F12, COL17A1, SMIM3, AKAP12, CHPF, PROS1, PLCD3, STPG1, MAN2B1, RPL38, ZNF710, FANCF, ABRACL, SEMA3E, ZFPM1, PBXIP1, NDNF, ERAP2, SLC35F3, GAB1, STOML1, RMND1, TICAM1, BLOC1S3, FYN, NARF, IPPK, GAD1, RUNDC3B, SINHCAF, IL24, LHX4, BMS1, TLR2, APBA2, MGAT4A, BCL3, ZNF57, SLC67A2, TEAD4, CRYL1, PLXNA2, ISG20, MDM4, SYNPO, ARMCX1, KIFC3, HSPA12A, IL27RA, RHBDL2, MISO1, ATP7B, TRIM22, CSF2, GMIP, CLMB, ATOSB, PXDC1, SPTLC3, RTN4RL2, PDZD2, CD82, CHSY3, SEMA3C, COL27A1, DHX58, CD83, PNPLA2, ASCC2, ASS1, ZBTB26, FOXQ1, EHF, CTSK, PRSS55, CDC42SE1, MUL1, MAOA, LIMCH1, CLDN1, FIBCD1, TUBB2A, CELSR1, HSD17B7, DKK1, KLF13, TGM2, SERPINI1, PLEKHG5, NAPG, SLC16A5, NFATC1, UPP1, SUSD3, GDPD1, PARP14, ERCC3, CCDC190, HILPDA, ATP5MF, MAPKBP1, RAP1B, ZNF507, AP3S1, ANKS3, RGP1, CORO2B, SAMD5, NCF2, COA5, ZNF433, GPR160, EML1, RIN1, RAB2B, SNRPG, PLCB3, AAR2, EREG, KIF18B, IRS1, STAMBP, COBLL1, FIRRM, PGS1, NUBP1, LEMD2, DDIAS, ZNF501, EFEMP1, RHEBL1, SH2D4A, RNF181, TRMT6, RAI14, JHY, DOCK10, ZNF239, CLSTN3, PON3, CYP39A1, PGBD2, IFT70A, PHACTR2, MXD1, GGT5, POLM, UQCC3, CKAP2L, PKIB, CSPG5, HKDC1, LCP1, CYREN, TRAIP, NBEA, ADM, S1PR1, TNFSF9, CPNE8, TRPS1, GARNL3, ZKSCAN4, PPP1R13B, ZC3H10, LZTFL1, TTPAL, ZNF623, TACSTD2, LRRC8B, ZNF792, PLD1, PRKCH, EFNA3, WNT7B, RAD21L1, ZNF205, SH3YL1, GSTCD, PID1, PRAG1, UBE2E1, PDK4, GFOD1, IFITM3, PRORP, TUT1, CADPS2, WDR25, THG1L, PPM1H, GAN, KCND1, MAP1LC3B2, CHKA, PRRG4, WT1, FAM174B, NRROS, HMGN2, SLC48A1, ZNF48, SNCG, ST3GAL5, PDGFA, CGN, CASP4, FGD6, CMKLR2, FBXW8, TBC1D30, FN3K, MREG, SSH1, ASAH2B, BMP4, IL4I1, FOXP2, LAPTM5, FRMD4B, CERS4, CLDN2, FAM167A, FGFR4, HYLS1, THSD1, PLEKHA6, CSRNP1, DAPK2, TOP2A, TMOD2, RILP, MGLL, NOLC1, MAN1A1, PKP2, BLID, SNAI1, RPL37A, C11orf91, XPR1, GAB2, IL7R, NOTCH1, MB21D2, HROB, RPS17, GK, E2F4, ABHD8, FAS, MRPL27, MRM1, THRB, SEMA7A, LY96, MTX3, ZCCHC2, NUDCD3, IRF5, UST, IGF2BP3, DDAH2, ARRB1, GPRC5B, CPED1, ERI2, LONRF1, CYBRD1, PTCH1, SIX2, FRY, ANK3, SHB, ATP11C, SASH1, NAT14, TLR4, DHRS4, CACNB3, CD34, AMPD3, MCOLN2, PDE3B, ENO4, COL6A1, ECT2, DEF6, IL17D, USP54, ZBED8L, C1orf174, ZNF562, SEMA4B, MYBL1, SH2D3A, NFKBID, TAF1A, SEMA3F, RIT1, PRX, RING1, FZD5, RHOJ, IFI6, EFNB1, ZSCAN29, KMT5B, ROBO4, CCDC51, C11orf24, AOX1, B4GALNT3, ZFAND2A, METTL2A, PXYLP1, NEMP2, TSPAN12, MRPL3, ZFP64, ZBTB49, ARHGAP27, ROR1, GJB2, KHDRBS3, PLAUR, UBE2Q2, PDLIM1, ARNT2, MCOLN3, GSAP, ERLEC1, GABPB2, TPK1, WDR3, ADPRS, GNG7, SH3TC2, ERN1, NUDT12, PCGF5, TRAF1, DOCK11, RPL18A, ATOSA, GPR37, OCLN, GPNMB, VDR, FOXO1, MITF, FZD2, NAB2, IGFBP6, ZFPM2, KRT7, DNAJB9, MROH6, RARS1, ATF5, PRR13, C3orf70, ATF3, TCP11L2, SYVN1, QPCT, PROSER3, PRSS35, ZNF14, ALKBH2, ETS1, RRS1, BUD13, PARD3B, CTDSPL, KLHL24, LAT2, HHEX, ZNF436, SKIL, ALOX5, BTC, SLC29A4, SIPA1L2, TTC28, ZNF101, PTPRU, CYP27A1, NUF2, KIF3B, TRIM61, CCDC85B, TMTC2, CDKN1A, COMMD2, TRIB2, MAP7, SHOC1, LCMT2, NEK9, SYTL3, HNRNPA1L2, DLC1, RAB3D, ZFTRAF1, TMEM150A, CCNO, HARS2, RASL11A, SCN1B, ARHGAP25, MLLT11, ADORA2A, ARHGAP1, NEU1, A4GALT, FLNC, DSC2, BDNF, DYNC1I2, PPM1L, SPINT1, NPC1, ZNF707, COL6A2, RPF1, SYTL2, LOX, PIK3C2A, USP11, DUSP18, COL6A3, MTERF1, LRRC3, CARD6, CNTNAP1, ZDHHC4, KLF9, CNIH3, MAPRE3, ACAD10, ENTPD7, PSMC3IP, GBP4, HMBS, CEMIP, IFIH1, TSG101, DTNB, CCDC71, ZNF175, TLNRD1, SLC12A5, ABTB1, SHQ1, DUSP10, WWC1, TOB1, FOXO3B, PSMD7, ADORA2B, ASB1, ACYP2, ARHGEF19, XXYLT1, ARV1, ZBED8, ADAMTS9, FOSL2, SLC30A6, RRM1, CMTM8, ITPKC, CLEC2B, KDM3A, LYAR, CCNYL1, SYT1, CTTN, PIP5K1C, PATJ, RBPMS, RHBDL1, PDE2A, INTS9, SRC, HECA, HDDC2, RNPS1, GPR155, PLAC8, OSGEPL1, ZNF654, RNF125, TMEM128, ADAMTS15, ZIC2, COMMD1, MANBA, RAB3IP, HACL1, ZNF641, RAB38, CEP135, MISP, SLC47A1, RAB8B, BIRC2, MPP7, CACNA1G, PDGFC, DSE, SYBU, MPP2, SMARCD3, OAS2, RELA, ARHGAP21, CACNB4, OSBP2, CDC42EP2, ESRP2, SLF1, LMBRD1, HS6ST1, FKBP5, ARHGAP29, SLC17A5, LYSET, ZNF697, CCND3, TP53INP2, MAMLD1, PNP, MYO5C, ELOVL7, TES, BCORL1, PEAR1, TNS2, ST6GALNAC5, CORO1A, CDC42EP3, NAV1, GCN1, CCAR2, AP1S3, CD9, NKX6-1, TNFRSF10D, DCHS1, BCOR, HAS2, RSAD2, GREB1L, MGAT2, DOCK4, LSM10, SLC25A37, RTKN2, TTC39B, MAK16, NHSL1, RREB1, PANX2, OSTF1, CYSRT1, TRIB3, HLA-B, CPSF3, SQOR, TOMM7, FNBP1L, REST, GLRX, ZNF383, ATAD2B, PYGO2, CAPN5, YPEL2, CXCL1, OPHN1, ANK1, MINPP1, LRRC15, KRT6C, ARMCX3, MAGEF1, MEF2C, ABHD16B, NNMT, RPLP0, SLC43A2, FCHO1, NUAK2, RPSA2, ATG16L1, APOL3, ARMC9, TFEB, GPATCH4, EDN1, FSCN1, RPL41, TMEM158, TNS4, PRICKLE1, APOBEC3F, CNNM2, ZNF530, NUAK1, MCM8, TTC39A, UBTF, CPOX, ZNF836, RGS14, SPMIP6, RBM48, SLC9A8, ZFYVE28, EXPH5, RDH10, SDHAF1, GRB7, CAMK4, LYPLA1, C2orf72, METRNL, MEGF6, CACHD1, PROCR, SLX4, ARL15, SERINC5, ICAM4, FAM117B, AFAP1L1, RPS16, STC1, HSPA2, MAX, ELF1, HAPLN3, GEM, MRPS31, PSMG3, NDRG1, ATP6V0A4, CDC26, NXPH4, PLD2, SMARCA2, CLIC6, KRT10, SLC37A1, ACER2, STXBP1, HFE, F3, CSGALNACT1, MAPK11, PLA2R1, CPT2, RPL26, EEF1B2, NR3C2, SPOCD1, KREMEN1, TNFAIP2, CXCL2, PIGM, ADGRF1, ELMOD2, IL18, IL6R, ZSCAN5A, AIF1L, SPICE1, TSPAN13, SUN3, CXCL8, STOX1, GJC2, PMEPA1, CBARP, BCAS3, ZNF865, PCGF6, CXCL3, ZNF410, G0S2, YAE1, ATF6, NRG1, DHRS11, PLEKHO2, PAIP2B, PLCE1, SSX1, IKZF2, ARRDC4, RIMS2, ZNF438, F2R, TUBA4A, DGKH, CUZD1, ZNF516, NSUN5, KIAA1958, OMA1, RTN4R, UBA52, SAV1, UBLCP1, MTIF2, DBP, ARID3B, CCDC9B, C18orf21, ARIH2, INHBB, PRMT9, RUMY4, ABHD3, VEGFD, USP18, HSD11B1L, ZNF512B, TFAP4, IFITM2, E2F7, P3H2, CNOT10, CHMP7, CREBRF, NSUN6, RNF122, MAP1LC3A, ARHGAP10, CCN2, INTS6L, MTERF4, SCNN1A, TENT5B, DMTF1, USP19, NOMO2, NOG, RNF113A, SLC22A4, HEATR6, MRM2, CYB5D1, ZNF92, FBLN1, OSR2, ADRA1B, ABHD17A, AMMECR1, BLM, PNMA8A, CRIP2, ICA1, PELI1, TNFRSF14, PLEKHA4, FNDC4, GRN, QNG1, KNOP1, FAM43A, DROSHA, HEATR5A, TMEM132A, MYO10, SAA1, PIGZ, RANGAP1, GJD3, HDAC5, METTL14, EEIG2, PARP10, SSH3, DDO, NHS, ADAP1, ZSWIM6, KLF10, POU2F1, ZFYVE26, THOC6, TEDC2, YBX3, WDR73, PSMB10, CALHM6, FBXO48, ICAM1, CRACD, SERTAD1, CLEC2D, ICOSLG, EFR3B, MELK, SOCS1, RCHY1, EAF1, TPD52L1, ARHGAP5, KIF26B, LAMA5, CHCHD7, FASTKD1, TAF4B, LGMN, ITGB3, RPL23A, CELF2, RGCC, PIGN, MXI1, SPIN3, KCNK6, PSTPIP2, EXOSC4, SYDE1, MUSK, FRMD5, DMBT1, HERC6, LACC1, TRMT13, RPL12, ATOH8, FHOD1, ZNF202, PITPNM3, FAM217B, UBL5, PPP1R35, IRGQ, RNF152, RNF41, GATA3, ACOT2, RPL24, PAQR5, SLC39A8, WDR53, MCOLN1, HMBOX1, WDR24, CEP57L1, SLC22A5, CLDN3, PAPPA, ZNF709, PLEKHF1, ZC3H6, CASP10, ATAT1, MIDN, RUNX2, SLC2A13, ITPKB, MDGA1, CHRNB1, RNF144B, ATXN1, S100A13, SMAD1, MCRS1, SLAMF7, RTP4, REPIN1, TMEM222, RUMY1, ZNF124, POC5, SEL1L3, SLC4A11, SERPINE1, KDM7A, KCNE1, MOCS3, THEMIS2, GMPR, HECW2, IL1RN, GLIPR2, GP1BB, ULK1, PPFIBP1, COPS7A, ZNF470, TRIM66, IFI44L, DNAJC28, IGFBP1, CFP, PRDM1, COL4A1, TLN2, FOXO4, NR2F2, RNF44, PEX2, TRIB1, OLFML2B, FIZ1, SPRED3, EPHA4, ULBP2, SMAD9, SLC16A3, ARID3A, BATF, BHLHE40, LGALSL, PNPLA8, ERBB3, ZFP41, DAB2, SCN5A, ARFIP1, LYSMD4, PITPNM1, NFKBIA, HLX, RCN3, MKNK2, PPP1R11, HSPA1L, CCND2, NIF3L1, WBP2, NEURL1B, CMTR2, FYRD1, HLA-G, CYP2S1, MCM9, RHBDF2, LSG1, TCOF1, ZBTB10, FGGY, NCEH1, FBXO5, SLC26A11, ZNF385A, FAM171B, FAHD2B, SP6, RIPK2, IBA57, ZNF136, ATXN7L3B, THAP5, TMEM150C, CXADR, JUNB, UBC, METTL21A, GTF2A1L, NIPAL3, PLXNB1, P3H3, NDUFA3, ANAPC13, ACTRT3, TPMT, DCLK2, C1orf115, GFPT2, CBX8, FOXD3, MRPS18A, CCDC126, TCF4, SLC7A5, RCSD1, LMBR1L, CCDC149, GPRC5A, RAPGEF3, BOC, IFT46, DUSP2, LIPG, FST, MELTF, PGM2L1, FOXA2, EGF, ADAMTS6, ATG4A, SCD5, ZFP36, ANKRD42, ZFTA, B3GNT2, MYO18A, PCOLCE2, ATP5ME, PKNOX1, KLHL12, ARSB, PDE4B, PLEKHA7, IER5L, FAXC, ZNF878, MESP1, SGK1, H3-3A, KLF5, FKBP15, TSPAN33, ZNF197, ERVMER34-1, ZDHHC13, FBXO4, TSPAN8, AK9, ABCC2, METTL17, FOSB, ABCA10, PRICKLE4, GM2A, TNXB, MAP2, WWP1, TMEM209, GALNT5, SLFN13, TNRC6B, SIRPA, NDFIP2, APLN, INPP5F, RMND5B, SLC46A3, DACH1, C1RL, USP53, CSF1, PCTP, CITED4, GRK3, NFX1, SPDEF, IFIT1, TSPYL2, MED8, CCDC28A, RGL2, NOL4L, SMAGP, PSMC1, GCH1, AHCYL2, SRBD1, GDPD5, HIF1AN, SIRT2, CPA4, PIK3R3, OTUB2, ELOVL6, CDKN1C, POLR2J2, HMOX1, MCC, TRIM47, ZBTB12, SEMA3A, VPS25, AAMDC, UEVLD, ASB9, RASGRF1, TMEM203, MUC1, RNF169, MARCKSL1, RGS9BP, ADAT1, DCAF4, ITPR2, TFAP2E, SIGIRR, RAB27B, PSME3IP1, PLXNA1, STK11IP, ZNF267, RPS7, ARL4C, SPRY2, AMIGO2, VSIG10, RAB40C, AXIN2, EPS8L1, NCAPH, PEG10, EXOC3, ENAH, L3MBTL3, IL1RAPL1, WDR62, ZNF7, BIK, ZNF703, MTG2, EIF3C, FZD7, CPQ, RAD50, GGT1, MFSD2A, NUDT8, TNFRSF11B, BIN1

Column: mmc1.docx-0-Gene_Name
Caption: real-time PCR were performed as previously described[30]. Primer sequences and probe numbers are described (**Supplementary Table SI**)  Supplementary Table IPCR Primers and Probes for Real Time PCR
Genes (10): FLI1, RPS26, CSF1, BIRC2, CXCL2, CXCL8, SNAI2, RELA, GAPDH, EGF
